Paper: PMC4446967
Gene lists read by software from the paper's tables and supplementary files (Rummagene). Names were converted to human gene symbols, whatever the organism studied; row order is not kept.

Column: v1.xml-TABLE_1-Gene
Genes (9): LIPC, CETP, CFI, C3, ABCA1, APOE, CFH, LPL, C2
